Gene lists read by software from the paper's tables and supplementary files (Rummagene). Names were converted to human gene symbols, whatever the organism studied; row order is not kept.

Genes (6): CD4 CLIC1 GPANK1 PRB3 SLC25A5 WHR1
Column: gku1084.nxml--Residue
Caption: Resonance assignments and 304 proton–proton distance restraints were collected on **1**  31P chemical shifts for 11-mer-3′-t-TBA in the presence of 80 mM of K+ at 274 KG1G2T3T4G5G6T7G8T9G10G11

Paper: PMC4245950
